Paper: PMC7982614
Source: Rummagene, which extracts columns of genes from supplementary tables. Genes are given as human symbols even where the study used another organism, and not in the table's order.

Column: CTM2-11-e369-s003.docx-1-
Caption: , 9 , two late‐stage AS patients, and two healthy donors (Figures 1A and **S1**)  Supporting Information  Click here for additional data file
Genes (6): SOS1, LZTR1, RAF1, KRAS, ADAM8, PTPN11
